Paper: PMC11749665 (part 4 of 8)
Source: Rummagene, which extracts columns of genes from supplementary tables. Genes are given as human symbols even where the study used another organism, and not in the table's order.

Column: lnac037_suppl_Supplementary_Table_S3.xlsx-scMarker-Fibroblast_IL6_high
Genes (1861): AAMDC, AAMP, ABCA1, ABCE1, ABHD14A, ABI1, ABL2, ABRACL, ACAA2, ACADVL, ACLY, ACOT13, ACOT9, ACP1, ACSL1, ACSL3, ACSL4, ACTR3, ADA, ADAM17, ADAMTS2, ADI1, ADIPOR1, ADK, ADM, ADORA2B, ADRM1, ADSS2, AGR2, AGT, AGTRAP, AHSA1, AIF1, AK2, AK6, AKIRIN1, AKIRIN2, AKR1A1, AKR1B1, AKR1C1, AKR1C2, AKR1C3, ALAS1, ALDOA, ALDOC, ALG13, ALG2, ALG5, ALG8, ALOX5AP, ALPL, AMBP, ANAPC11, ANAPC13, ANGPTL4, ANKRD28, ANKRD37, ANPEP, ANXA1, ANXA4, ANXA5, ANXA7, AP1S1, AP2M1, AP2S1, AP3S1, APCS, APMAP, APOC1, APOE, APRT, AQP9, ARC, AREG, ARF1, ARF4, ARF6, ARFGAP3, ARFIP2, ARG2, ARHGDIA, ARHGDIB, ARL1, ARL14, ARL2, ARL3, ARL4A, ARL4D, ARL6IP5, ARL8B, ARLN, ARPC1A, ARPC1B, ARPC2, ARPC3, ARPC5, ARPC5L, ARSJ, ASAH1, ASCC3, ASNS, ASNSD1, ASPH, ASS1, ATF4, ATG101, ATG12, ATG3, ATOX1, ATP13A3, ATP1A1, ATP1B3, ATP2B1, ATP5F1A, ATP5F1B, ATP5F1D, ATP5IF1, ATP5MC1, ATP5MC2, ATP5MC3, ATP5ME, ATP5MF, ATP5MG, ATP5MJ, ATP5MK, ATP5PB, ATP5PD, ATP5PF, ATP5PO, ATP6AP2, ATP6V0B, ATP6V0D1, ATP6V0E1, ATP6V1B2, ATP6V1C1, ATP6V1D, ATP6V1E1, ATP6V1F, ATP6V1G1, ATP6V1H, ATRAID, AUP1, AURKAIP1, AVPI1, B3GNT2, B3GNT5, B4GALT1, BABAM2, BAG3, BAIAP2, BASP1, BAX, BCAP29, BCAP31, BCAS2, BCCIP, BCL10, BCL2A1, BDKRB1, BET1, BEX3, BFAR, BGN, BHLHE40, BID, BIN1, BIN3, BIRC2, BLOC1S1, BLOC1S2, BLOC1S6, BMAL1, BMERB1, BNIP2, BNIP3, BNIP3L, BOLA3, BPGM, BRI3, BRIX1, BRK1, BSG, BST2, BTF3, BTG1, BTG3, BUB3, BUD23, BUD31, BZW1, BZW2, C11orf58, C11orf96, C12orf57, C14orf119, C16orf89, C19orf53, C1GALT1C1, C1QA, C1QB, C1QBP, C1R, C1S, C1orf122, C1orf21, C1orf52, C1orf54, C3orf52, C5AR1, C6, C7, CACYBP, CADM3, CALM2, CALM3, CALR, CALU, CAMTA1, CAMTA2, CAP1, CAPZA1, CAPZA2, CAPZB, CARD16, CARD19, CARS1, CASP3, CASP4, CAST, CAV1, CAVIN3, CBR3, CBX3, CCDC12, CCDC32, CCDC47, CCDC59, CCDC71L, CCDC80, CCK, CCL11, CCL20, CCL21, CCL26, CCL7, CCN1, CCN2, CCNC, CCNH, CCNL2, CCT2, CCT3, CCT4, CCT5, CCT6A, CCT7, CCT8, CD151, CD163, CD164, CD24, CD320, CD3D, CD44, CD47, CD53, CD55, CD58, CD59, CD63, CD68, CD74, CD82, CD99, CDC123, CDC37, CDC37L1, CDC42EP2, CDC42SE1, CDC50A, CDK17, CDK2AP2, CDK7, CDKN1A, CDKN1C, CDKN2C, CEACAM6, CEBPG, CEMIP, CEP20, CERCAM, CFH, CFI, CFL1, CFLAR, CHCHD2, CHI3L1, CHIC2, CHID1, CHMP1B, CHMP2A, CHMP4B, CHMP5, CHORDC1, CHST15, CIAO2A, CIAO2B, CIB1, CINP, CISD1, CISD2, CKLF, CKS2, CLCF1, CLDN4, CLDND1, CLEC11A, CLEC2B, CLIC1, CLIC2, CLK3, CLN8, CLTA, CLU, CMC1, CMC2, CMIP, CMSS1, CMTM7, CNBP, CNIH1, CNIH4, CNN3, CNPY2, COA4, COA6, COA8, COL5A2, COL6A1, COL6A3, COLEC11, COMMD1, COMMD3, COMMD6, COMT, COPE, COPS2, COPS7A, COPS8, COPS9, COPZ1, COQ10B, CORO1C, COTL1, COX14, COX17, COX19, COX4I1, COX5A, COX5B, COX6A1, COX6B1, COX6C, COX7A1, COX7A2, COX7A2L, COX7B, COX7C, COX8A, COXFA4, COXFA4L3, CPT1C, CPXM1, CREB3, CREB5, CREG1, CRELD2, CREM, CRIPT, CRP, CRY1, CRYAB, CSF3, CSGALNACT2, CSNK2B, CSTA, CSTB, CSTF3, CTH, CTHRC1, CTNNAL1, CTNNBL1, CTSA, CTSC, CTSD, CTSK, CTSL, CTSS, CTTN, CUEDC2, CUL1, CUTA, CXCL12, CXCL2, CXCL5, CYB5A, CYBA, CYC1, CYCS, CYP1B1, CYSTM1, CZIB, DAB2, DAD1, DAP, DAP3, DAXX, DAZAP2, DBI, DCAF13, DCN, DCTD, DCTN6, DCUN1D5, DCXR, DDA1, DDIT3, DDIT4, DDOST, DDT, DDX10, DDX21, DDX24, DDX39A, DDX3Y, DDX5, DECR1, DEFB1, DEGS1, DERL1, DERL2, DHRS7, DIMT1, DKC1, DKK1, DLST, DMBT1, DNAJA1, DNAJA2, DNAJA4, DNAJB1, DNAJB11, DNAJB4, DNAJB6, DNAJB9, DNAJC1, DNAJC15, DNAJC2, DNPH1, DNTTIP2, DOK5, DPAGT1, DPCD, DPH3, DPM1, DPM3, DPP4, DRAM1, DRAP1, DRG1, DSEL, DSTN, DTWD1, DUOX2, DUSP1, DUSP14, DUSP23, DUSP5, DUSP6, DYNLT1, DYNLT3, DYRK3, EBNA1BP2, ECD, ECH1, ECHDC1, ECHS1, ECM1, EDF1, EDNRB, EEF1B2, EEF1D, EEF1E1, EFEMP1, EFEMP2, EGR2, EHD1, EIF1AX, EIF1AY, EIF1B, EIF2S1, EIF2S2, EIF3D, EIF3G, EIF3H, EIF3I, EIF3J, EIF3K, EIF3M, EIF4A3, EIF4E, EIF4E2, EIF4EBP1, EIF4G2, EIF4H, EIF5A, EIF5A2, EIF5AL1, EIF6, ELF1, ELL2, ELOB, ELOC, ELOVL1, ELOVL5, EMC3, EMC4, EMC6, EMC7, EMD, EMP1, EMP3, ENG, ENO1, ENPP2, ENTPD1, ENY2, EOLA2, EPC1, EPCAM, EPS8, EREG, ERGIC3, ERH, ERO1A, ERP29, ERP44, ERRFI1, ETF1, ETFA, ETFB, ETNK1, ETS2, EWSR1, EXOSC3, EXOSC4, F3, FABP3, FAIM2, FAM162A, FAM177A1, FAM177B, FAM180A, FAM32A, FAM50A, FAP, FAS, FAU, FBXO30, FCER1G, FCGBP, FDPS, FERMT2, FGF2, FGF7, FHL2, FIBIN, FIBP, FILIP1L, FKBP10, FKBP11, FKBP1A, FKBP2, FKBP3, FKBP4, FKBP7, FMC1, FMOD, FN1, FNDC3B, FOSL1, FPR1, FRMD6, FST, FSTL1, FSTL3, FTSJ1, FUCA2, FUNDC2, FXYD3, FXYD5, FZD8, G0S2, G3BP1, G6PD, GABARAPL1, GABARAPL2, GABPB1, GADD45A, GAL, GALNT2, GAR1, GART, GBE1, GC, GCLM, GCNA, GDF15, GEM, GET3, GFPT2, GGCT, GGT5, GHITM, GK, GLA, GLB1, GLIPR1, GLIS3, GLMP, GLRX, GLRX2, GLRX3, GLUD1, GMFB, GMFG, GNAI3, GNG12, GNG5, GNL1, GNL2, GNL3, GNPDA1, GNPNAT1, GNPTG, GOLGA7, GOLT1B, GOSR2, GPI, GPN1, GPR183, GPRC5A, GPX1, GPX2, GPX3, GPX4, GPX8, GRINA, GRN, GRPEL1, GSTK1, GSTM3, GSTO1, GSTP1, GTF2A2, GTF2B, GTF2H5, GTF3C6, GTPBP4, GUK1, GYPC, GZMB, H1-2, H2AC6, H2AJ, H2AZ2, HADHB, HARS1, HAS1, HAS2, HAT1, HBEGF, HBP1, HCCS, HCFC1R1, HDDC2, HDLBP, HERC4, HERPUD1, HEXA, HEXB, HIF1A, HIGD1A, HIGD2A, HINT1, HK2, HLA-A, HLA-B, HLA-C, HLA-E, HLX, HM13, HMGA1, HMGCS1, HMOX1, HNMT, HNRNPA0, HNRNPA2B1, HNRNPC, HNRNPF, HNRNPH3, HNRNPK, HPD, HPRT1, HSBP1, HSBP1L1, HSD11B1, HSD17B10, HSP90AB1, HSP90B1, HSPA4, HSPA5, HSPA6, HSPA8, HSPA9, HSPB2, HSPB6, HSPB8, HSPD1, HSPE1, HSPH1, HTATIP2, HTRA3, HYCC1, IAH1, ICAM1, ID3, IDI1, IER3, IER3IP1, IFI27, IFI27L1, IFI27L2, IFI44L, IFI6, IFITM1, IFITM3, IFNGR1, IFNGR2, IFRD1, IFRD2, IFT20, IFT25, IFT43, IFT57, IGF1, IGFBP4, IGFBP7, IKBIP, IL11, IL13RA2, IL1R1, IL1R2, IL1RN, IL33, IL33R, IL6, ILF2, IMP3, IMP4, IMPDH2, INAFM1, INHBA, INSIG1, IP6K2, IPO7, ISCA1, ISG15, ISG20, ISOC2, IST1, ITGA5, ITGAE, ITGAV, ITGB1, ITGB1BP1, ITGBL1, ITPA, ITPRIP, IVNS1ABP, IWS1, JAGN1, JAK1, JKAMP, JMJD1C, JMJD6, JOSD2, JPT1, JTB, KBTBD2, KCNE4, KCNK1, KCTD9, KDELR1, KDELR2, KDELR3, KDM7A, KDSR, KGD4, KLF3, KLF6, KLHL21, KPNA2, KRT10, KYNU, LAGE3, LAMA4, LAMC2, LAMP1, LAMP2, LAMTOR1, LAMTOR2, LAMTOR3, LAMTOR4, LAMTOR5, LAP3, LAPTM4A, LAPTM5, LARP6, LCN2, LDHA, LDHB, LDLR, LENG8, LEPROTL1, LGALS2, LGALS3, LGALS3BP, LGALS4, LGMN, LHFPL2, LIF, LIMS1, LIPG, LITAF, LLPH, LMAN2, LMCD1, LMNA, LOX, LPXN, LRMDA, LRPAP1, LRRC59, LRRC8C, LRRFIP1, LRRFIP2, LSM1, LSM10, LSM3, LSM7, LSP1, LTBR, LTV1, LURAP1L, LXN, LY6E, LYPD3, LYRM4, LYSET, LYST, LYZ, M6PR, MAFF, MAFG, MAGOH, MANF, MAP1LC3A, MAP1LC3B, MAP2K3, MAP3K13, MAP3K8, MAP4K5, MAPK1IP1L, MAPK6, MAPK8, MAPKAPK2, MAPRE1, MARCHF3, MARCKSL1, MAT2A, MAX, MBD4, MCFD2, MCL1, MCTS1, MCUB, MDH1, MDH2, ME1, MED10, MED21, MED28, MED31, MED8, MEDAG, MELTF, MESD, METRNL, METTL26, MFF, MFGE8, MFSD1, MFSD2A, MGAT1, MGST1, MGST2, MGST3, MICOS10, MICOS13, MIEN1, MIF, MILR1, MINPP1, MKKS, MLF1, MLF2, MLLT11, MMADHC, MMP1, MMP10, MMP14, MMP19, MMP2, MMP3, MMP7, MOB1A, MOB4, MORF4L2, MORN2, MPC2, MPDU1, MPG, MPLKIP, MPV17, MPZL1, MRPL13, MRPL14, MRPL15, MRPL17, MRPL18, MRPL21, MRPL24, MRPL27, MRPL3, MRPL32, MRPL33, MRPL36, MRPL37, MRPL40, MRPL41, MRPL42, MRPL44, MRPL50, MRPL51, MRPL52, MRPS11, MRPS12, MRPS14, MRPS15, MRPS16, MRPS18C, MRPS21, MRPS25, MRPS33, MRPS7, MRTO4, MSANTD3, MSC, MSN, MSX1, MT1E, MT1F, MT1G, MT1M, MT2A, MTCH1, MTCH2, MTHFD2, MTHFD2L, MTHFS, MUC1, MUC5B, MYC, MYDGF, MYL12A, MYL12B, MYO1E, MYOM2, NAA10, NAA20, NAA38, NAA50, NABP1, NACA, NAF1, NAMPT, NANS, NARS1, NBDY, NBPF14, NCBP2, NCOA7, NDEL1, NDFIP1, NDRG1, NDUFA1, NDUFA11, NDUFA12, NDUFA13, NDUFA2, NDUFA3, NDUFA6, NDUFAB1, NDUFAF2, NDUFAF3, NDUFAF4, NDUFAF8, NDUFB1, NDUFB10, NDUFB11, NDUFB2, NDUFB3, NDUFB4, NDUFB5, NDUFB6, NDUFB7, NDUFB8, NDUFB9, NDUFC2, NDUFS5, NDUFS6, NDUFS7, NDUFS8, NDUFV2, NDUFV3, NECTIN2, NEDD8, NEDD9, NELFE, NEU1, NFATC1, NFE2L2, NFKB1, NFKBIA, NGDN, NGF, NGFR, NHP2, NICOL1, NID1, NID2, NIFK, NINJ1, NIP7, NMB, NME1, NME4, NNMT, NOAZFP, NOL7, NOP10, NOP16, NOP58, NOPCHAP1, NPC1, NPC2, NPM1, NPM3, NQO1, NQO2, NR4A3, NRBF2, NRBP1, NT5C3A, NTMT1, NUCB1, NUCB2, NUDC, NUDCD2, NUDT5, NUPR1, NUTF2, NXF1, NXT1, OAF, OAZ1, OCIAD1, OCIAD2, OLFML3, ORMDL1, ORMDL2, OS9, OSER1, OSMR, OSTC, OTUB1, P3H1, P4HA1, P4HA2, P4HA3, P4HB, PA2G4, PABPC1, PAICS, PAIP2, PAK1IP1, PANX1, PAPOLA, PAPSS2, PARK7, PBDC1, PCBP1, PCMT1, PCOLCE, PCSK1, PDCD5, PDCD6, PDE4DIP, PDGFD, PDGFRL, PDHA1, PDIA3, PDIA4, PDIA5, PDIA6, PDLIM1, PDLIM2, PDLIM4, PDLIM5, PDPN, PDZD11, PEA15, PEDS1, PELO, PES1, PET100, PFDN1, PFDN2, PFDN4, PFDN5, PFDN6, PFKFB3, PFN1, PGAM1, PGC, PGD, PGK1, PGM3, PHB1, PHF5A, PHLDA1, PHLDA2, PHPT1, PI3, PID1, PIGA, PIGP, PIGT, PIM1, PIM3, PIN4, PITPNB, PKIG, PKM, PKNOX1, PLA2G2A, PLAT, PLAU, PLAUR, PLD3, PLEK, PLEKHB2, PLIN2, PLIN3, PLK3, PLOD1, PLOD2, PLOD3, PLP2, PLPP1, PLPP3, PLPP5, PLSCR1, PLTP, PMP22, PMPCA, PMPCB, PNKD, PNMA1, PNO1, PNP, PNPLA8, PNRC2, POLE4, POLR1C, POLR1D, POLR1F, POLR2E, POLR2G, POLR2J, POLR2K, POLR2L, POMP, PON2, PPA1, PPDPF, PPIA, PPIB, PPIC, PPID, PPIF, PPIL4, PPP1CA, PPP1R11, PPP1R15A, PPP2CA, PPP2R3C, PPP3CC, PPP4C, PRADC1, PRAF2, PRDX1, PRDX2, PRDX3, PRDX4, PRDX5, PRDX6, PRELID1, PRELID3B, PRKCSH, PRMT1, PRNP, PROCR, PROK1, PRPS1, PRPSAP1, PRR13, PRRX2, PRSS23, PSAP, PSENEN, PSMA1, PSMA2, PSMA3, PSMA4, PSMA5, PSMA7, PSMB1, PSMB2, PSMB3, PSMB4, PSMB5, PSMB6, PSMB7, PSMB8, PSMB9, PSMC1, PSMC2, PSMC3, PSMC4, PSMC5, PSMC6, PSMD12, PSMD14, PSMD2, PSMD4, PSMD6, PSMD7, PSMD8, PSMD9, PSME1, PSME2, PSME3, PSMG2, PSMG3, PSMG4, PTGER2, PTGES, PTGR1, PTGS1, PTGS2, PTK2, PTMA, PTP4A1, PTRH2, PTRHD1, PTS, PTX3, PUM3, PWP1, PYCARD, PYURF, QSOX1, RAB10, RAB13, RAB18, RAB1A, RAB2A, RAB31, RAB32, RAB5A, RAB5C, RAB5IF, RAB7A, RAB9A, RABAC1, RAC1, RACK1, RAE1, RAI14, RALA, RALB, RAMP1, RAN, RANBP1, RANBP2, RAP1B, RARRES1, RARRES2, RASD1, RBIS, RBM18, RBM48, RBM7, RBM8A, RBX1, RCAN1, RCL1, RCN1, RCN3, RDH11, REEP5, REG1A, RELT, RER1, REXO2, RGCC, RGS10, RGS2, RGS20, RHEB, RHOA, RHOC, RIDA, RIOK3, RIPK2, RNASE1, RNASEH2C, RND3, RNF11, RNF114, RNF145, RNF149, RNF181, RNF7, RNH1, RNMT, RNPS1, ROMO1, ROR2, RP2, RPF2, RPL10A, RPL12, RPL14, RPL18, RPL22L1, RPL23, RPL26L1, RPL28, RPL29, RPL35, RPL36AL, RPL38, RPL4, RPL5, RPL7A, RPN1, RPN2, RPS10, RPS2, RPS21, RPS24, RPS27L, RPS4Y1, RPS5, RPS7, RPS9, RRAGA, RRAS2, RSL1D1, RSL24D1, RSPO3, RSU1, RTL8C, RTN4, RTRAF, RUNX1, RYBP, S100A13, S100A16, S100P, SAMD8, SAMSN1, SAP18, SAP30BP, SAR1A, SAR1B, SARAF, SBDS, SBSN, SCAF11, SCAND1, SCARB2, SCG2, SCP2, SCPEP1, SDCBP, SDF2, SDF2L1, SDF4, SDHAF2, SDHB, SDHC, SDHD, SEC11A, SEC13, SEC61A1, SEC61B, SEC61G, SELENOF, SELENOH, SELENOK, SELENOM, SELENOP, SELENOS, SELENOT, SERINC1, SERINC3, SERP1, SERPINA1, SERPINA3, SERPINB8, SERPINE1, SERPINE2, SERPINF1, SERPING1, SERPINH1, SERTAD2, SESN2, SF3B4, SF3B5, SF3B6, SFN, SFR1, SFRP2, SFT2D1, SFTA2, SGCB, SGK1, SGMS2, SH3BP4, SH3GLB1, SHC1, SHMT2, SIAE, SIL1, SIRT2, SKIC8, SKIL, SKP1, SLBP, SLC16A1, SLC16A3, SLC19A2, SLC1A5, SLC20A1, SLC25A32, SLC25A6, SLC2A3, SLC2A5, SLC30A1, SLC31A1, SLC38A2, SLC38A5, SLC39A14, SLC39A8, SLC3A2, SLC43A3, SLC4A7, SLC50A1, SLC7A11, SLC7A5, SLC9B2, SLIRP, SMCO4, SMIM12, SMIM13, SMIM22, SMIM26, SMIM3, SMIM30, SMIM7, SMNDC1, SMOX, SMS, SMYD3, SNAI1, SNAI2, SNAP23, SNRNP27, SNRPA1, SNRPB, SNRPB2, SNRPC, SNRPD1, SNRPD2, SNRPD3, SNRPE, SNRPF, SNRPG, SNRPN, SNU13, SNUPN, SNW1, SNX3, SNX9, SOAT1, SOD1, SP100, SPAG9, SPARC, SPART, SPCS1, SPCS2, SPCS3, SPHK1, SPINK1, SPON1, SPON2, SPRR3, SPRY2, SPSB1, SPTSSA, SQOR, SQSTM1, SRA1, SRI, SRM, SRP14, SRP19, SRP54, SRPRB, SRPX, SRPX2, SRSF10, SRSF2, SRSF5, SS18L2, SSB, SSBP1, SSR1, SSR2, SSR3, SSR4, SSU72, ST13, ST3GAL1, STAM, STARD3NL, STEAP1, STIP1, STK17A, STK38L, STK40, STMP1, STOML2, STRAP, STX4, STX8, SUB1, SUGT1, SULT1A1, SUMO1, SUMO3, SUPT4H1, SUPT7L, SURF4, SWI5, SYAP1, SYNCRIP, SYPL1, SZRD1, TAC1, TAF13, TAF1D, TAF7, TAF9, TAGLN2, TALDO1, TANK, TARS1, TAX1BP1, TAX1BP3, TBC1D10A, TBC1D15, TBC1D23, TBCA, TCEAL9, TCIM, TCN1, TCP1, TES, TEX10, TEX30, TFB2M, TFF1, TFF2, TFF3, TFG, TFPI, TFPI2, TGFB1, TGIF1, THAP2, THBD, THBS1, THBS2, THOC7, THY1, TIMM10, TIMM10B, TIMM13, TIMM17A, TIMM23, TIMM8A, TIMM8B, TIMM9, TIMMDC1, TIMP1, TIPARP, TIPRL, TKT, TLE1, TLNRD1, TM2D2, TM4SF1, TM4SF4, TMA7, TMBIM1, TMBIM4, TMBIM6, TMCO1, TMED10, TMED2, TMED3, TMED5, TMED9, TMEM100, TMEM11, TMEM126A, TMEM147, TMEM14A, TMEM14C, TMEM165, TMEM167A, TMEM167B, TMEM176A, TMEM176B, TMEM179B, TMEM205, TMEM208, TMEM219, TMEM230, TMEM233, TMEM256, TMEM258, TMEM263, TMEM41B, TMEM45A, TMEM50A, TMEM50B, TMEM59, TMEM70, TMEM91, TMEM9B, TMX1, TMX2, TNFAIP6, TNFAIP8, TNFRSF10B, TNFRSF11B, TNFRSF12A, TNFRSF1A, TNIP1, TNPO1, TOMM22, TOMM7, TOP1, TOR1A, TP53RK, TPBG, TPD52L2, TPGS2, TPI1, TPM2, TPM4, TPMT, TPSB2, TPST1, TRA2B, TRAF3IP2, TRAM1, TRAPPC1, TRAPPC2B, TRAPPC3, TRAPPC4, TREM1, TRIB1, TRMT10C, TRMT112, TSFM, TSKU, TSLIG1, TSLP, TSPAN8, TSPO, TUBA1B, TUBA1C, TUBA4A, TUBB2A, TUBB6, TUFM, TWIST2, TXN2, TXNDC12, TXNDC17, TXNDC9, TXNL1, TXNL4A, TXNRD1, TYMP, TYROBP, UAP1, UBA52, UBALD1, UBAP1, UBE2A, UBE2B, UBE2D1, UBE2D3, UBE2E1, UBE2F, UBE2I, UBE2J1, UBE2K, UBE2L3, UBE2L6, UBE2N, UBE2V2, UBL3, UBL5, UBQLN1, UCHL1, UCHL3, UCK2, UFC1, UFD1, UFM1, UGCG, UGDH, UGP2, ULBP2, UPP1, UQCC2, UQCC5, UQCR10, UQCR11, UQCRB, UQCRC1, UQCRFS1, UQCRH, UQCRQ, USP12, USP36, UTP11, UTP23, UTP25, UTP3, UTP4, UTP6, UXT, VAMP3, VAMP5, VAPA, VASN, VCAN, VCP, VDAC1, VDAC2, VDAC3, VEGFA, VEGFD, VIM, VKORC1, VMA21, VMP1, VPS26A, VPS29, VPS37A, VPS4B, VSIG4, VTI1B, WASHC3, WBP11, WDR1, WDR43, WDR45, WDR45B, WDR83OS, WIPI1, WTAP, XBP1, XPNPEP2, YBEY, YBX1, YIF1A, YIF1B, YIPF3, YIPF5, YKT6, YPEL5, YTHDF2, YWHAB, YWHAG, YWHAQ, YWHAZ, ZC3H12A, ZDHHC9, ZFAND2A, ZFAND5, ZFAND6, ZNF226, ZNF267, ZNF593, ZNF622, ZNF706, ZNF880, ZNHIT1, ZPR1

Column: lnac037_suppl_Supplementary_Table_S3.xlsx-scMarker-Fibroblast_DLK1_high
Genes (1941): AAMP, AASDHPPT, ABHD14A, ACAA2, ACADVL, ACAP1, ACBD6, ACO2, ACP1, ACP2, ACTA2, ACTB, ACTG1, ACTG2, ACTN1, ACTN4, ACTR10, ACTR3, ADAM10, ADAM12, ADAM19, ADAM9, ADAMTS1, ADAMTS19, ADAMTS2, ADAMTS6, ADAMTS9, ADAMTSL1, ADGRA2, ADGRL3, ADIPOR1, ADIPOR2, ADISSP, ADM, ADPGK, ADRB3, AEBP1, AGPAT1, AGPAT2, AGPAT4, AHCY, AHSP, AIF1, AIMP1, AKIRIN1, AKIRIN2, AKR7A2, AKT2, ALAS2, ALCAM, ALDH18A1, ALDOA, ALG3, ALG5, ALKBH7, ALOX5AP, AMD1, AMIGO2, AMPD2, ANAPC11, ANAPC16, ANGPTL4, ANKRD37, ANP32B, ANXA1, ANXA11, ANXA2, ANXA5, ANXA6, AOC1, AP1B1, AP1M1, AP2A2, AP2M1, AP2S1, AP3S1, APEH, APEX1, APH1A, APMAP, APOBEC3C, APOC1, APOE, APP, APRT, AQP1, ARAP1, ARC, ARCN1, ARF1, ARF4, ARFGAP1, ARFIP2, ARHGAP28, ARHGDIA, ARHGDIB, ARID3A, ARL1, ARL2BP, ARL6IP1, ARL6IP6, ARLN, ARMCX1, ARMCX2, ARMCX3, ARPC1A, ARPC1B, ARPC2, ARPC3, ARPC4, ARSA, ASAH1, ASMTL, ASPSCR1, ATF3, ATF4, ATOX1, ATP1B1, ATP5F1A, ATP5F1B, ATP5F1C, ATP5F1D, ATP5F1E, ATP5MC2, ATP5MC3, ATP5ME, ATP5MJ, ATP5MK, ATP5PB, ATP5PO, ATP6AP1, ATP6AP2, ATP6V0B, ATP6V0D1, ATP6V1F, ATP6V1G1, ATRAID, ATXN10, ATXN2L, AUP1, AURKAIP1, AVPI1, B2M, B3GALNT1, B3GAT3, B4GALT3, B4GALT4, B4GALT7, B4GAT1, BABAM1, BABAM2, BAD, BAG2, BAG6, BAMBI, BASP1, BCAP29, BCAP31, BCAS4, BCAT1, BCHE, BCKDK, BCL2A1, BDKRB1, BEND5, BEND6, BET1, BEX3, BGN, BIRC2, BLVRB, BMP1, BMP2, BNIP3, BOC, BORCS7, BPGM, BRD2, BRK1, BSG, BST1, BST2, BTF3, BTG2, BTG3, BUD23, BUD31, BZW2, C11orf24, C12orf57, C14orf119, C14orf132, C15orf61, C19orf38, C19orf53, C1D, C1QA, C1QB, C1QTNF2, C1QTNF6, C1QTNF7, C1orf122, C5AR1, C5orf15, C5orf46, CA12, CADM1, CADM3, CALM1, CALM3, CALR, CALU, CAMLG, CAPG, CAPN1, CAPZB, CASP3, CAV1, CAV2, CAVIN3, CBX4, CCDC107, CCDC124, CCDC28B, CCDC8, CCL20, CCL3, CCL3L3, CCL4, CCL4L2, CCN1, CCN2, CCND2, CCND3, CCNL1, CCS, CCT2, CCT8, CD14, CD151, CD164, CD200, CD248, CD276, CD36, CD46, CD7, CD74, CD83, CD9, CD99, CDC37, CDC42, CDC42EP1, CDC42EP5, CDC50A, CDH11, CDH18, CDH2, CDH7, CDIP1, CDK16, CDK2AP2, CDK4, CDKN1A, CDKN1C, CDKN2AIP, CEBPD, CEMIP, CERCAM, CERS5, CETN2, CETN3, CFDP1, CFL1, CFL2, CGA, CHCHD1, CHCHD10, CHCHD2, CHCHD7, CHD3, CHGB, CHIC2, CHID1, CHLSN, CHMP1A, CHMP2A, CHMP5, CHN1, CHN2, CHPF, CHPF2, CHST14, CHSY3, CIAO2A, CIAO2B, CIB1, CIBAR1, CIMAP1B, CIMAP1C, CIRBP, CITED2, CKAP4, CKB, CLCN7, CLDN19, CLDN4, CLDN6, CLDND1, CLEC11A, CLIC1, CLIC3, CLMB, CLMN, CLNS1A, CLPP, CLPTM1, CLTA, CLU, CMIP, CMTM6, CMTM7, CNIH1, CNN1, CNN2, CNN3, CNPY2, CNPY3, CNPY4, CNTFR, CNTN5, CNTN6, CNTNAP2, COA8, COL11A1, COL15A1, COL16A1, COL17A1, COL1A1, COL1A2, COL21A1, COL27A1, COL2A1, COL3A1, COL4A1, COL4A2, COL5A1, COL5A2, COL6A1, COL6A2, COL8A2, COL9A3, COLGALT1, COMMD9, COMT, COPA, COPB2, COPE, COPS3, COPS6, COPZ1, COPZ2, COTL1, COX5A, COX5B, COX6A1, COX6B1, COX7A2, COX7A2L, COX8A, COXFA4L2, COXFA4L3, CPED1, CPNE1, CRABP1, CRABP2, CREB3, CREB3L1, CREB3L2, CRELD1, CRELD2, CREM, CRISPLD2, CRY1, CRYAB, CRYGC, CRYGD, CRYZ, CSF1R, CSF3R, CSH1, CSH2, CSKMT, CSNK2B, CSPG4, CSRNP1, CSRP1, CSRP2, CSTB, CTDSP1, CTHRC1, CTNNB1, CTSA, CTSB, CTSC, CTSD, CTSL, CTSS, CUL7, CUTA, CUX1, CXCL14, CXCL2, CXCL8, CYB5R2, CYB5R3, CYC1, CYP2W1, CYRIB, CYTH2, CYTL1, DAD1, DAP, DAP3, DAPK3, DARS1, DBNL, DCN, DCPS, DCTD, DCTN2, DCTN3, DCXR, DDA1, DDAH2, DDB1, DDIT4, DDOST, DDT, DDX1, DDX5, DEGS1, DERL1, DES, DGCR2, DGCR6L, DGUOK, DHPS, DHRSX, DIAPH2, DIO2, DIO3, DIPK2A, DISP1, DKK1, DKK2, DLK1, DMAC1, DNAJA1, DNAJB1, DNAJC1, DNAJC15, DNAJC18, DNAJC4, DNASE1L1, DPM2, DPP7, DRAP1, DRG1, DSC2, DSC3, DSG2, DSTN, DUSP1, DUSP2, DUSP23, DUT, DYNLRB1, EBI3, ECE1, ECHS1, ECSIT, EDF1, EDIL3, EEF1B2, EEF1D, EEF2, EFEMP2, EFHD2, EFNA1, EFNB1, EFNB2, EGFL7, EGLN3, EHD1, EHD2, EID1, EIF1, EIF2AK4, EIF2S3, EIF3D, EIF3E, EIF3F, EIF3G, EIF3H, EIF3I, EIF3J, EIF3K, EIF3M, EIF4A2, EIF4A3, EIF4E2, EIF4EBP1, EIF4G2, EIF5A, EIF6, ELOB, ELOVL5, EMC10, EMC6, EMC7, EMD, EMILIN1, EML4, EMP2, EMP3, ENAH, ENO1, ENO2, EPN1, EPOR, EPSTI1, ERAP1, ERBB2, ERCC1, ERF, ERG28, ERGIC3, ERI3, ERLEC1, ERO1A, ERP29, ERP44, ERRFI1, ESD, ESM1, ETFB, ETS2, EVA1B, EXT2, EXTL2, EZR, F10, F13A1, F3, FAAP20, FABP7, FADS1, FADS2, FAIM2, FAM107B, FAM114A1, FAM162A, FAM174A, FAM174C, FAM177A1, FAM229B, FAM234A, FAM3A, FAM50A, FAM53C, FAP, FASN, FASTK, FAU, FBL, FBLN2, FBN2, FBXL12, FBXL7, FBXO17, FBXO32, FBXO7, FBXW7, FCER1G, FCGR3A, FCGR3B, FCGRT, FERMT2, FEZ1, FGFR2, FGL2, FHL3, FIBIN, FIBP, FIS1, FKBP10, FKBP11, FKBP14, FKBP2, FKBP7, FKBP8, FKBP9, FLNA, FLNB, FLNC, FLOT1, FLT1, FMOD, FN1, FNDC3B, FOLR2, FOS, FOSB, FOSL2, FREM1, FRZB, FSCN1, FST, FSTL3, FTH1, FTL, FUCA2, FUS, FXYD5, FXYD6, FZD2, G0S2, G6PC3, GAA, GABARAPL1, GABARAPL2, GABRP, GADD45B, GADD45GIP1, GALK1, GALNS, GALNT12, GALNT2, GALNT7, GAMT, GANAB, GAPDH, GAS1, GATA3, GATA6, GBGT1, GBP1, GDF11, GDF15, GDI1, GDI2, GET1, GFPT2, GFRA2, GGH, GINM1, GIP, GJA1, GLB1, GLG1, GLIPR1, GLIPR2, GLMP, GLO1, GLT8D1, GLT8D2, GMPPA, GNAI2, GNAS, GNB2, GNG5, GNPTG, GOLGA2, GOLM1, GOPC, GORASP2, GPAA1, GPAT4, GPC1, GPC3, GPI, GPR183, GPR65, GPS1, GPSM1, GPX1, GPX4, GPX7, GPX8, GRHPR, GRIK2, GRIN2D, GRINA, GRN, GRSF1, GSE1, GSTA4, GSTM5, GSTP1, GTF2B, GTF2F1, GUK1, GULP1, GXYLT1, GYPC, H2AC25, H2AC6, H2AJ, H2AX, H2AZ1, H2BC21, H2BC5, H3-3B, HACL2, HAND1, HAND2, HAPLN1, HAS1, HAS2, HAX1, HBA1, HBA2, HBB, HBE1, HBEGF, HBG2, HBM, HBZ, HCAR2, HCAR3, HCFC1R1, HDAC1, HDAC2, HDDC2, HDIP1, HDLBP, HEBP2, HEPH, HERPUD1, HEXA, HEXB, HEXIM1, HGF, HIF1A, HIF3A, HIGD2A, HINT1, HINT3, HIVEP1, HLA-DRA, HLA-G, HM13, HMBS, HMG20B, HMGA1, HMGB2, HMGB3, HMGCS1, HMGN1, HNRNPA0, HNRNPA1, HNRNPDL, HNRNPM, HOXC10, HPGD, HPSE2, HRC, HS3ST1, HSD17B10, HSD17B11, HSD17B14, HSP90AB1, HSPA1B, HSPA2, HSPA5, HSPB1, HSPB2, HSPB6, HSPB7, HSPG2, HTRA4, HYI, IAH1, ID1, ID2, ID3, IDH1, IDH2, IDH3G, IDI1, IDS, IER2, IER3, IER3IP1, IER5, IFI27L2, IFI6, IFITM3, IFT20, IFT22, IGDCC4, IGF2, IGF2BP1, IGF2BP2, IGFBP3, IGFL2, IGSF3, IL10RB, IL11, IL11RA, IL1B, IL1RN, IL6ST, ILF2, ILK, IMPDH1, IMPDH2, ING1, ING4, INTS11, IRF1, IRS1, ISG15, ISLR, ISM2, ISOC1, ISOC2, ISYNA1, ITFG1, ITGA1, ITGA5, ITGB2, ITM2B, ITM2C, ITPA, IVNS1ABP, JAGN1, JAM3, JCAD, JKAMP, JOSD2, JPT1, JTB, JUN, JUNB, JUND, KARS1, KCNE4, KCNH2, KCNMA1, KCTD11, KDELR1, KDELR2, KDELR3, KDR, KIAA1217, KIAA2013, KIF26B, KLF10, KLF16, KLF2, KLF4, KLF6, KLHDC3, KLHDC8B, KPNA2, KRT10, KRT17, KRT18, KRT19, KRT7, KRT8, KXD1, LAGE3, LAIR2, LAMB2, LAMTOR1, LAPTM5, LASP1, LASP1NB, LBH, LDB2, LDHA, LDLR, LDOC1, LGALS1, LGALS3, LGALS3BP, LGMN, LIF, LINGO2, LIPA, LITAF, LIX1, LMAN1, LMAN2, LMCD1, LMF2, LMNA, LMO4, LNPEP, LOX, LOXL1, LOXL2, LOXL3, LOXL4, LPAR1, LPCAT1, LPCAT2, LRATD2, LRPAP1, LRRC32, LRRC41, LRRC42, LRRC59, LRRN3, LRRTM3, LSAMP, LSM2, LSM4, LSM7, LTA4H, LTBP1, LTBP3, LTBR, LUC7L, LUM, LVRN, LY6E, LYPD3, LYVE1, LYZ, MACROH2A1, MAF1, MAFF, MAGED1, MAGED2, MAGEH1, MAGOHB, MALSU1, MAN1A1, MAN1B1, MANBAL, MANF, MAP1B, MAP2K2, MAP4, MAPK1IP1L, MAPRE1, MARVELD1, MATN2, MBNL2, MBOAT7, MBTPS1, MCL1, MCRIP1, MCUR1, MDFI, MDH2, MDK, MEA1, MED16, MED21, MED28, MED30, MED8, MEF2C, MESD, MEST, METRNL, METTL26, METTL9, MFAP2, MFAP4, MFF, MFSD1, MFSD11, MGAT1, MGMT, MGP, MGST2, MICOS13, MIDN, MIF, MIIP, MINPP1, MLF1, MLF2, MLLT1, MLLT11, MLST8, MMAB, MME, MMP11, MMP14, MMP16, MORF4L2, MPC2, MPDU1, MPG, MPP1, MPST, MRC2, MRFAP1, MROH8, MRPL10, MRPL11, MRPL12, MRPL14, MRPL17, MRPL20, MRPL21, MRPL28, MRPL3, MRPL33, MRPL37, MRPL41, MRPL43, MRPL51, MRPL52, MRPL55, MRPL57, MRPS18A, MRPS2, MRPS33, MRPS34, MRPS6, MSMO1, MSRB3, MSX1, MTCH1, MTDH, MTPN, MUC12, MVB12A, MVD, MXD4, MXRA8, MYADM, MYC, MYDGF, MYL6, MYL6B, MYL7, MYL9, MYLIP, MYO10, MYOCD, MYRF, MZT2B, NAA10, NAA38, NAALAD2, NACA, NAF1, NAGA, NAGK, NANS, NAP1L1, NARF, NAXE, NBDY, NCAM1, NDEL1, NDFIP1, NDFIP2, NDST3, NDUFA11, NDUFA2, NDUFA3, NDUFAB1, NDUFAF3, NDUFAF8, NDUFB10, NDUFB11, NDUFB4, NDUFB5, NDUFB6, NDUFB7, NDUFS3, NDUFS4, NDUFS5, NDUFS6, NDUFS7, NDUFS8, NDUFV1, NECTIN2, NEDD9, NELFA, NELFE, NET1, NEU1, NFATC1, NFATC2, NFATC4, NFKBIA, NFKBIL1, NFKBIZ, NHERF1, NHP2, NIBAN2, NICOL1, NINJ1, NKAIN4, NKIRAS2, NLRP1, NME1, NME3, NME4, NOL7, NONO, NOSIP, NOTCH2, NOTUM, NPC2, NPDC1, NPM1, NPTN, NPW, NPY, NR2F6, NR4A1, NRBP1, NREP, NRM, NRP2, NRXN1, NSG1, NT5DC2, NTM, NTRK2, NUBP2, NUCB1, NUCB2, NUCLEOLIN, NUDT9, NUMA1, NUTF2, NXF1, NXT1, NYNRIN, OAT, OAZ1, OCIAD1, ODAPH, ODC1, OGFOD3, OLFML3, OLR1, ORMDL3, OS9, OSBP2, OSM, OST4, OSTC, OSTN, OTUB1, P3H1, P3H3, P3H4, P4HA1, P4HA2, P4HB, PABPC1, PABPC4, PAGE4, PAICS, PALLD, PALM, PAPPA, PAPPA2, PAPSS1, PAQR8, PARK7, PARM1, PBXIP1, PCDH10, PCDH19, PCDH7, PCDH8, PCMT1, PCOLCE, PDAP1, PDCD4, PDCD5, PDCD6, PDIA3, PDIA4, PDIA5, PDIA6, PDLIM4, PDLIM5, PDLIM7, PDPN, PDXK, PEF1, PEG10, PEG3, PELI1, PEMT, PEX2, PFDN1, PFDN4, PFDN5, PFKL, PFKM, PFKP, PFN1, PFN2, PGK1, PGLS, PGM1, PGM3, PGM5, PGRMC1, PHACTR2, PHB2, PHF1, PHLDA1, PHLDA2, PHPT1, PIEZO1, PIGS, PIM1, PIN1, PITX1, PITX2, PKD1, PKDCC, PKM, PKP2, PLAC1, PLAC8, PLAC9, PLAGL1, PLAUR, PLD3, PLEC, PLEK, PLEKHJ1, PLIN2, PLIN3, PLK2, PLOD1, PLOD2, PLOD3, PLP2, PLPPR2, PLS3, PLXNA2, PLXNA3, PLXNB2, PLXND1, PM20D2, PMF1, PMM1, PMP22, PNRC1, POFUT1, POFUT2, POGLUT2, POLD2, POLE4, POLR1F, POLR1H, POLR2A, POLR2C, POLR2E, POLR2G, POLR2I, POLR2J, POLR2L, POLR3D, PON2, POSTN, PPA1, PPDPF, PPIB, PPIC, PPIF, PPP1CA, PPP1R10, PPP1R15A, PPP1R15B, PPP1R3C, PPP2CA, PPP2R1A, PPP2R2A, PPP2R2B, PPP5C, PPT1, PQBP1, PRAF2, PRCC, PRDX2, PRDX3, PRDX4, PRDX5, PRDX6, PRELID1, PRG2, PRICKLE1, PRKCSH, PRMT1, PRPF38A, PRPF6, PRR16, PRR5, PRRC2C, PRSS12, PRSS35, PRSS8, PRXL2A, PSAP, PSENEN, PSG2, PSG3, PSG5, PSMA1, PSMA4, PSMA7, PSMB1, PSMB4, PSMB5, PSMB7, PSMD13, PSMD3, PSMD4, PSMD8, PSMF1, PTBP1, PTDSS1, PTGES, PTH1R, PTK7, PTN, PTP4A1, PTPA, PTPN1, PTPRF, PTS, PTTG1IP, PUF60, PVR, PXDC1, PXDN, PYCR1, QPRT, QSOX1, R3HCC1, R3HDM4, RAB11B, RAB11FIP5, RAB13, RAB1A, RAB27A, RAB2A, RAB34, RAB38, RABAC1, RAC3, RACK1, RAD23A, RAI14, RALY, RAP1B, RARS2, RASD1, RASSF1, RBBP6, RBFOX2, RBFOX3, RBM25, RBM3, RBM42, RBP1, RBX1, RCAN1, RCN1, RCN2, RCN3, RELN, RER1, REX1BD, RFLNB, RFNG, RGCC, RGS16, RGS3, RGS4, RHEB, RHOA, RHOC, RHOD, RNASE1, RNASEH2B, RNASET2, RND1, RND3, RNF10, RNF112, RNF114, RNF145, RNF149, RNF167, RNF181, RNF5, RNF7, RNH1, ROGDI, ROMO1, ROR1, ROR2, RPGRIP1L, RPL10, RPL10A, RPL13, RPL13A, RPL15, RPL18, RPL18A, RPL24, RPL26, RPL27, RPL27A, RPL28, RPL3, RPL30, RPL31, RPL36, RPL36A, RPL41, RPL5, RPL7, RPL7A, RPL8, RPLP1, RPLP2, RPN1, RPN2, RPS10, RPS14, RPS15A, RPS19, RPS2, RPS21, RPS23, RPS24, RPS25, RPS28, RPS29, RPS3, RPS4X, RPS5, RPS6, RPS6KB2, RPS8, RPS9, RPUSD3, RRAD, RRAGA, RRBP1, RSAD2, RSBN1, RSL24D1, RSPRY1, RSRP1, RTCA, RTF2, RTL8C, RTRAF, RUSF1, RUVBL2, RWDD1, RYBP, S100A10, S100A11, S100A4, S100A6, S100A8, S100A9, S100P, S1PR1, SAMM50, SAP18, SARAF, SAT1, SBSPON, SCAMP2, SCAMP3, SCAND1, SCARB2, SCD, SCRG1, SCUBE3, SCYL1, SDC1, SDC2, SDC4, SDF2, SDF4, SEC11A, SEC13, SEC16A, SEC23A, SEC24D, SEC61A1, SEC61B, SEC61G, SEC62, SELENOH, SELENOM, SELENOS, SELENOT, SELENOW, SEMA3B, SEMA4B, SEMA4C, SEMA6A, SEMA7A, SEPTIN6, SEPTIN9, SERF2, SERINC1, SERINC3, SERP1, SERPINB6, SERPINB9, SERPINE1, SERPINE2, SERPINH1, SERTAD1, SERTAD3, SETD9, SEZ6L2, SF1, SF3A2, SF3B2, SF3B5, SFRP2, SGCB, SGCG, SGK1, SGTA, SH3BGRL, SH3BGRL3, SH3GL1, SH3GLB1, SHC1, SHISA5, SHMT2, SIGIRR, SIL1, SIVA1, SKP1, SLC16A10, SLC16A3, SLC17A5, SLC17A9, SLC1A5, SLC22A17, SLC22A3, SLC25A11, SLC25A3, SLC25A37, SLC25A39, SLC25A6, SLC27A6, SLC2A1, SLC2A3, SLC2A4RG, SLC2A8, SLC35A2, SLC35B1, SLC35B2, SLC35B3, SLC35F5, SLC38A2, SLC39A1, SLC39A13, SLC39A4, SLC39A7, SLC3A2, SLC40A1, SLC44A2, SLC75A1, SLC7A5, SLC7A7, SLC9D1, SLIT2, SLIT3, SMARCA1, SMARCB1, SMCO3, SMCO4, SMIM1, SMIM10L1, SMIM3, SMIM30, SMIM7, SMOC2, SMPD1, SMPDL3A, SMS, SMTN, SMTNL2, SMYD2, SMYD3, SNAI2, SNAP23, SND1, SNRNP25, SNRPB, SNRPB2, SNRPC, SNRPD3, SNU13, SNX17, SNX7, SOCS3, SORBS3, SOX6, SPAG7, SPARC, SPCS1, SPCS3, SPEG, SPINT2, SPOCK1, SPOCK3, SPON1, SPOP, SPP1, SPTY2D1, SQLE, SQSTM1, SREBF2, SRF, SRGN, SRM, SRP72, SRP9, SRPRA, SRPRB, SRPX, SRRM2, SRSF2, SRSF4, SSBP4, SSNA1, SSR1, SSR2, SSR3, SSR4, SST, ST13, ST3GAL4, ST6GALNAC3, ST6GALNAC4, STARD10, STARD3, STC2, STOML2, STON1, STRA6, STRAP, STT3A, STT3B, STX5, STXBP6, SUB1, SULF1, SUMF1, SUMF2, SUMO3, SUPT4H1, SURF4, SVBP, SWI5, SYAP1, SYNGR1, SYNPO, SYNPO2, SYT1, TAC3, TACSTD2, TADA3, TAF1D, TAGLN, TAGLN2, TALDO1, TAX1BP3, TBC1D10A, TBCA, TBCB, TBL2, TBPL1, TCEA3, TCEAL3, TCEAL4, TCEAL8, TCF25, TCIRG1, TCTN1, TECR, TENM2, TENM3, TENT5A, TENT5C, TERF1, TFG, TFPI, TFPI2, TFRC, TGFB1, TGFB1I1, TGFBI, TGFBR1, TGM2, THAP2, THBS3, THOC6, TIFA, TIMM13, TIMM17B, TIMP1, TINAGL1, TIPARP, TIPRL, TLCD5, TM2D1, TM2D2, TM9SF2, TM9SF4, TMBIM1, TMCO1, TMED1, TMED10, TMED2, TMED3, TMED4, TMED9, TMEM101, TMEM115, TMEM119, TMEM123, TMEM132C, TMEM134, TMEM141, TMEM147, TMEM14A, TMEM14C, TMEM167A, TMEM167B, TMEM179B, TMEM18, TMEM184B, TMEM205, TMEM208, TMEM216, TMEM219, TMEM254, TMEM256, TMEM258, TMEM259, TMEM263, TMEM39A, TMEM42, TMEM43, TMEM45A, TMEM59, TMEM88, TMEM9, TMEM91, TMEM98, TMEM9B, TMSB10, TNC, TNF, TNFAIP8, TNFRSF12A, TNFRSF19, TNFRSF1A, TNFSF10, TNNI1, TNNT1, TNNT2, TNNT3, TOB2, TOLLIP, TOM1, TOMM22, TOP1, TP53I13, TPD52L1, TPD52L2, TPI1, TPM1, TPM2, TPM4, TPST1, TRABD, TRAM2, TRAP1, TRAPPC2L, TRAPPC3, TREM2, TRIB1, TRIM28, TRIM6, TRIP10, TRIP6, TRIQK, TRMT112, TRPC4AP, TSC22D2, TSC22D4, TSEN34, TSG101, TSKU, TSPAN13, TSPAN14, TSPAN18, TSPAN3, TSPAN4, TSPAN5, TSPAN7, TSPAN9, TSPO, TTC17, TTC3, TTYH2, TTYH3, TUBA1A, TUBA1B, TUBA1C, TUBB, TUBB2A, TUBB2B, TUBB4B, TUBB6, TUFM, TUSC3, TWF2, TXN2, TXNDC12, TXNDC15, TXNDC17, TXNL1, TYMP, TYROBP, UAP1, UBA52, UBAC2, UBB, UBC, UBE2A, UBE2B, UBE2D2, UBE2E2, UBE2E3, UBE2I, UBXN1, UBXN4, UBXN6, UCHL1, UCP2, UFC1, UFL1, UFSP2, UGDH, UGP2, ULBP2, UPP1, UQCC2, UQCR10, UQCR11, UQCRC1, UQCRFS1, URM1, USO1, USP5, VAMP8, VAPA, VASN, VCP, VDAC1, VDAC2, VEGFA, VIM, VKORC1, VPS25, VPS28, VPS4A, VRK2, VTI1B, VTN, VWA1, WBP2, WDR1, WDR18, WDR45B, WDR83OS, WEE1, WIF1, WIPI1, WLS, WNT2, WNT5B, WSB1, XAGE2, XAGE3, XRCC6, YAF2, YIF1A, YIF1B, YIPF2, YIPF3, YIPF4, YIPF5, YKT6, YPEL5, YWHAZ, ZC3H12A, ZC3H15, ZCCHC9, ZCRB1, ZDHHC16, ZDHHC4, ZFAND3, ZFP36, ZFTRAF1, ZNF511, ZNF581, ZNF593, ZNF703, ZNHIT1, ZNRD2, ZYX
